Source: Rummagene, which extracts columns of genes from supplementary tables. Genes are given as human symbols even where the study used another organism, and not in the table's order.

Genes (93): AARS1, ADM2, ALDH18A1, ALDH1L2, ANGPTL6, ARHGEF2, ASNS, ATF3, ATF5, ATF6, BLTP3A, CDKN1A, CEBPB, CHAC1, CIART, CLIC4, CLN8, CRLS1, CTH, CYB5R1, DDIT3, DDIT4, DERL1, EIF2S2, EIF3C, EIF4EBP1, ERO1A, FADS3, FGF21, GADD45A, GDF15, GHITM, GLCE, GNPNAT1, GOT1, GPT2, GTPBP2, HAX1, HERPUD1, HMOX1, HSPA9, IARS1, IFRD1, KRTCAP2, LARS1, LEPROTL1, LONP1, MARS1, MDFIC, MTBP, MTHFD1L, MTHFD2, NARS1, NFE2L1, NFIL3, NIBAN1, NOP14, NUPR1, OTUB2, PAQR3, PCK2, PFKP, PHF10, PHGDH, PPP1R15A, PSPH, PVR, PYCR1, RARS1, RHBDD1, SCPEP1, SESN2, SHMT2, SIAH2, SLC1A4, SLC1A5, SLC25A33, SLC3A2, SLC6A9, SLC7A11, SLC7A3, SLC7A5, SOAT2, STEAP1, TARS1, TBC1D31, TCEA1, TGIF1, TRIB3, UBR2, VEGFA, XPOT, YARS1
Column: jciinsight-10-188459-s210.xlsx-Peripherial_CHOW_stats-Unnamed_0

Paper: PMC12406721
